Paper: PMC6114494
Gene lists read by software from the paper's tables and supplementary files (Rummagene). Names were converted to human gene symbols, whatever the organism studied; row order is not kept.

Column: 12920_2018_385_MOESM5_ESM.docx-0-Table_S3
Caption: well as differentiated/cultured under identical conditions [12]. Of these 327 target genes, 41 genes (12.**5**)  Table S3. The 41 target genes of hsa-miR-6722-3p/328-3p that were significantly down-regulated in MMD-iPSECs. Expression log2 fold change (log2 FC), p-value, and q-value were obtained from our previous publication (Hamauchi et al. 2016 [12]). Molecule type for each gene was obtained from the IPA tool. (DOCX 19 kb)
Genes (41): ADAM12, AGRN, AHDC1, ASXL2, ASXL3, ATP7A, ATP8A2, BICD2, BMPR2, CDH5, CDK6, CLCN4, CLN8, CNNM2, COL4A2, CTSA, CTSB, DCHS1, EPG5, FBXW7, FGF2, FOXO3, IGF1R, MBOAT7, MCAM, PACS1, PAPPA, PGAP1, PTPRJ, RAB18, RNF213, SH3PXD2A, SH3PXD2B, SLC30A7, SLC6A8, SON, STAT3, TPP1, VAPB, VPS13A, WNK1
